Paper: PMC12332581
Gene lists read by software from the paper's tables and supplementary files (Rummagene). Names were converted to human gene symbols, whatever the organism studied; row order is not kept.

Column: ao5c03682_si_002.pdf-14-Unnamed_0; ao5c03682_si_002.pdf-31-Unnamed_0; ao5c03682_si_002.pdf-48-Unnamed_0
Genes (8): CYP1A2, CYP2B6, CYP2C19, CYP2C8, CYP2C9, CYP2D6, CYP3A4, OSBP2
